Gene lists read by software from the paper's tables and supplementary files (Rummagene). Names were converted to human gene symbols, whatever the organism studied; row order is not kept.

Genes (32): C1QL1 C1QL2 CACNA2D3 CALML3 CAMK2A CAMK2G CCL14 CCL24 CCL25 CD244 CD47 CD7 CSF2 DEFB126 ICAM5 IL17RE IL36R JUNB JUND MAP3K14 MAP3K6 MAPK11 MAPK12 MAPK15 MAPK7 MAPK8IP3 MAPKBP1 MARK2 MKNK2 SOCS2 SOCS3 TGFBR3
Column: pone.0012266.s004.docx-0-Symbol
Caption: was induced or repressed in early granuloma lesions, are shown in Tables S3 and **S4**  DNA Microarray Analysis: Immune function genes with significantly reduced expression in Mtb granuloma's relative to non-granulomatous tissue four week's post-infection. Symbol = Official NCBI human gene symbol associated with that gene. P = p value of significance in a t-test.(0.02 MB DOCX)  Click here for additional data file

Genes (109): BCL2L13 C1QTNF1 CASP1 CCL11 CCL13 CCL15 CCL18 CCL19 CCL20 CCL4 CCR1 CCRL2 CD14 CD164 CD180 CD2 CD274 CD2AP CD300A CD320 CD36 CD3D CD40 CD44 CD48 CD53 CD63 CD74 CD83 CD86 CDK12 CEBPB CEBPD CKS2 CREB3 CREB3L2 CREB5 CXCL1 CXCL10 CXCL11 CXCL12 CXCL13 CXCL16 CXCL2 CXCL3 CXCL6 CXCL9 CXCR4 GADD45GIP1 GAS2L1 GZMA GZMB HIF1A HYOU1 ICAM1 ICAM2 IFI30 IFI35 IFIT1 IFIT2 IFIT3 IFITM1 IFITM3 IFNG IFNGR1 IFNGR2 IL10RA IL10RB IL11 IL13RA1 IL1B IL1R2 IL1RN IL4I1 IL4R IL6 IL7R IRF1 IRF8 ISG20 ITLN1 JAK2 LAMTOR2 LAMTOR3 MAP2K1 NFIL3 NFKBIA NFKBIE NOD1 PECAM1 PLAAT4 RGS1 RGS16 RGS19 SAA1 SAA2 SOD2 STAT1 STAT5A TFPI2 TICAM1 TNF TNFAIP1 TNFAIP3 TNFRSF1A TNFRSF4 TNFRSF8 TNFSF13B TNIP1
Column: pone.0012266.s003.docx-0-Symbol
Caption: genes, whose expression was induced or repressed in early granuloma lesions, are shown in **Tables S3**  DNA Microarray Analysis: Immune function genes with significantly enhanced expression in Mtb granuloma's relative to non-granulomatous tissue four week's post-infection. Symbol = Official NCBI human gene symbol associated with that gene. P = p value of significance in a t-test.(0.02 MB DOCX)  Click here for additional data file

Genes (21): ARRB2 CCL18 CCL25 FGFR3 FGFR4 HIF3A IL22RA1 ITLN1 LAMA3 LAMA5 LAMB2 LAMB3 MAP3K4 MAP3K6 MAPK3 NCAM1 SOCS2 TGFBR3 TIMP3 TJP1 TSC22D1
Column: pone.0012266.s007.docx-0-Symbol
Caption: immune genes whose expression was induced or repressed in early lesions is shown in **Tables S7**  DNA Microarray Analysis: Immune function genes with significantly enhanced expression in Mtb granuloma's relative to non-granulomatous tissue four week's post-infection. Symbol = Official NCBI gene symbol associated with that gene. P = p value of significance in a student's t-test.(0.01 MB DOCX)  Click here for additional data file

Genes (46): BAK1 BAX BCL3 CARD11 CCL11 CCL19 CCL2 CCL5 CCL7 CCR1 CD14 CD274 CD300A CD3E CD40 CD53 CD68 CD86 CEBPB CITED4 CXCL10 CXCL11 CXCL12 CXCL16 CXCL3 CXCL6 CXCL9 CXCR4 GZMA GZMB IDO1 IFI30 IFI35 IFNGR2 IL21R IRF1 IRF7 IRF8 LITAF MT1X SAA2 STAT1 TNFRSF25 TNFRSF4 VDR VGF
Column: pone.0012266.s008.docx-0-Symbol
Caption: expression was induced or repressed in early lesions is shown in Tables S7 and **S8**  DNA Microarray Analysis: Immune function genes with significantly reduced expression in Mtb granuloma's relative to non-granulomatous tissue four week's post-infection. Symbol = Official NCBI gene symbol associated with that gene. P = p value of significance in a student's t-test.(0.02 MB DOCX)  Click here for additional data file

Paper: PMC2930844
